Paper: PMC8752619
Source: Rummagene, which extracts columns of genes from supplementary tables. Genes are given as human symbols even where the study used another organism, and not in the table's order.

Column: 41598_2021_4396_MOESM1_ESM.docx-0-Gene_symbol
Caption: For a summary of the altered unique and shared gene entities see Supplement (Tables **S1**)  Supplementary Information 1
Genes (17): ID2 NLRP3 ARL4A OSMR CCL3 ARL4D NPPC ZKSCAN7 FRAT1 SOX7 TUT7 ZNF441 TAGAP ZNF30 NFKBID ZNF780B MYC

Column: 41598_2021_4396_MOESM1_ESM.docx-1-Gene_symbol
Caption: For a summary of the altered unique and shared gene entities see Supplement (Tables **S1**)  Supplementary Information 1
Genes (20): PRSS22 PRAG1 RGS16 SAA4 S100A7A SPRY1 PPFIA4 NTN1 ADAMTS4 ANKRD31 TMPRSS2 GCSAM CBY2 NES TFAP2E CCL2 CDON IL19 E2F5 PLD6

Column: 41598_2021_4396_MOESM1_ESM.docx-2-Gene_symbol
Caption: For a summary of the altered unique and shared gene entities see Supplement (Tables **S1**)  Supplementary Information 1
Genes (15): ZNF582 HMGA2 ECT2L SERPIND1 VAV3 CEMIP TRIM25 H2BC18 BMP6 BMPER WEE1 CCN2 CAPN15 SPATA13 ZNF608

Column: 41598_2021_4396_MOESM1_ESM.docx-3-Gene_symbol
Caption: For a summary of the altered unique and shared gene entities see Supplement (Tables **S1**)  Supplementary Information 1
Genes (17): CCL5 CDK20 PRICKLE1 JADE1 HEXIM2 C2CD4A DLX6 NEURL3 MMP12 B4GAT1 RND1 LANCL2 FANCF TRAF1 PGLYRP2 C2CD4B IRX3

Column: 41598_2021_4396_MOESM1_ESM.docx-4-Gene_symbol
Caption: For a summary of the altered unique and shared gene entities see Supplement (Tables **S1**)  Supplementary Information 1
Genes (19): NFYA HES5 ZNF709 PTGS2 ID1 NR4A2 SCNN1G DLC1 KRT37 ZNF684 ZFP82 EDN2 ZFP42 VASN HILPDA AKR1C1 RASL11B NANOS1 PHLDB2

Column: 41598_2021_4396_MOESM1_ESM.docx-5-Gene_symbol
Caption: For a summary of the altered unique and shared gene entities see Supplement (Tables **S1**)  Supplementary Information 1
Genes (11): C1QA KRTAP4-1 CLDN3 OVOL1 FOSB SOCS1 LYN LMO2 FIGN SAMSN1 PLAT

Column: 41598_2021_Article_4396.nxml--Gene_symbol
Caption: Taken together 341 altered gene entities are shared between Coliform and Filamentous (R1 + R**2**)  A comparative analysis of shared gene entities altered in HBEP cells after stimulation with all three morphologies (Coliform, Filamentous, Reverted)IL17CTNFAIP6TNFIL20CXCL2CXCL3IL6CXCL8ICAM1CXCL1ZNF485DFFBID3ZNF214ZNF239IRX5CBX2RAB3ASOX2ZFP37
Genes (20): ZNF239 TNFAIP6 CXCL2 CXCL8 CBX2 IL17C CXCL3 SOX2 IL20 TNF ZNF214 DFFB CXCL1 ZFP37 ID3 ZNF485 IRX5 IL6 RAB3A ICAM1
